Source: Rummagene, which extracts columns of genes from supplementary tables. Genes are given as human symbols even where the study used another organism, and not in the table's order.

Genes (8): B2M HPRT1 IL6 NFKB1 PPIA STAT3 TBP YWHAZ
Column: rsob.240226.nxml-Table_1-official_gene_symbol

Paper: PMC11896693
